Source: Rummagene, which extracts columns of genes from supplementary tables. Genes are given as human symbols even where the study used another organism, and not in the table's order.

Genes (1405): NAA35, ATP13A2, RAB11A, MRPL18, SPATA7, RASAL1, FARSA, COPS6, CITED2, FUCA1, HPGD, CDC73, GPN2, TMED2, ERC2, CREB3, LIG4, RMND1, ORC3, HACD1, CRKL, AHNAK2, PEX6, MRM2, INSM1, EEF1A2, TUBA1A, PRC1, MRPL22, SNRPB2, CA10, CMAS, ECD, ENTPD6, PRKCD, CAND1, IFT52, LGALS8, SLC25A22, NUDT4, NEU1, BLMH, KYAT3, PLS1, MAPKAP1, PTRH2, WDR70, IFT25, NDUFA5, TOR1A, SLC4A3, DUSP2, RPA2, NGLY1, METTL1, WARS1, TOPBP1, LAPTM4B, PFDN1, PSMB6, PTGES3, SHISAL1, NPY, CACNA1D, ATR, SUSD4, INSIG1, SRM, PSMA1, CNIH3, DDX28, PPP3R1, FDPS, ARL1, MECR, NSDHL, KDM1A, AVEN, CHMP3, NFU1, GLA, CDADC1, MSANTD3-TMEFF1, MAST1, RPA3, NUP93, ADO, TFCP2, SDF2, PSMA4, POLR3G, KCNJ3, PIAS2, SCAMP5, AUH, FKBP3, IVD, BEX4, IMP4, PPA1, BTBD8, AP5M1, AP3B2, ZNF407, SPIDR, PNPLA4, BDNF, CANX, SPRY4, PTGES2, DEF8, MMADHC, TMEM177, IQSEC1, MDH1, NDUFA10, CKAP5, SMS, REEP5, EIPR1, ELP5, PLA2G4A, SENP5, PLCB1, CHGB, SEZ6L, PEPD, CALB1, SLC39A6, HSPA8, DDB1, ACOT13, PYGL, AGPS, COMMD9, PCIF1, EXOSC9, SLITRK5, PDIA6, ALDOC, HEMK2, ASB6, HSPD1, PSMD14, AMACR, CXXC4, OLA1, SNRPD1, NPTX2, PPAT, PTPRN, ARPC1A, SNAP91, DMAC2L, ENSA, SHANK2, PGK1, CPSF6, MRPS7, ATP5F1C, PSMC5, EXOC1, DDX1, RNGTT, PCDH8, API5, CASD1, COMMD8, TXN, AP2M1, B9D1, TRAPPC2L, LSM4, ATP9A, SKAP2, IMPA1, PUF60, HS2ST1, RAB6A, COX6A1, SLC35B1, RTN3, GOLT1B, FAM174B, SLIRP, BMAL2, CCT6B, ARHGAP19, NMNAT2, EBNA1BP2, YAF2, CETN2, THY1, TRIM32, ATG5, ATXN7L3B, NEDD4L, RIMS1, MEST, KPNA4, DSTN, STXBP1, NDUFS3, COX6B1, DHDDS, SLC12A2, TRAP1, SLC39A9, KCNK1, SNU13, PPP2CA, DZANK1, TAF9, ATF7IP2, ATXN10, HMGCS1, COQ2, FBXL2, DNAJB9, NAT10, CRMP1, TXNL4A, NME5, GPRASP3, PAH, ACLY, B3GNT2, GCFC2, HINT1, SERPINI1, ACO2, SRR, SCAMP1, INPP5F, DNAJA2, ST3GAL5, RFC3, PEX7, APEX1, RAC3, NOLC1, ABHD10, TRIM27, OXCT1, ZNF593, USO1, STK39, BASP1, GSTZ1, VPS33B, YWHAB, BTN2A1, F8, ADD2, OAZ2, RANBP9, SUPV3L1, TAF12, MRPS27, UQCC1, SOS1, LEPROTL1, TTPAL, ANKRD46, ETNK1, YWHAZ, NEUROD6, MTPAP, PYGB, COQ3, PRMT7, CAMK2B, PLAA, SV2A, WTAP, PQBP1, RER1, PLD3, ZNHIT3, ZNF544, SMARCA2, CHN1, RFX5, MFSD6, EXOSC4, NEFL, THOC7, DYNC1I1, GNS, DOLK, ARFGEF1, ASAH1, KIF21B, RNFT2, MRPS35, CORO2A, PFKP, KCND3, MIPEP, LIAS, SMPX, ATP5PF, LDHB, TFR2, BCAT1, SSBP1, NELL1, WSB2, TOLLIP, ACTL6B, PNPO, PJA1, MRPL12, BNIP1, VARS1, MBOAT7, PIGP, NOP10, RAB6B, HSP90AB1, NARS2, GRPEL1, HSF2, MRPL16, PCMT1, PPME1, KIN, APMAP, ADSL, TMEM183A, DYNLT3, M6PR, MPC2, PITPNA, KLHL7, SRD5A1, CYB5A, NOP16, COPS8, RUNDC3A, PELO, SC5D, CIAO1, TPI1, PLCH1, BCAS2, ATP1A1, FZD3, TUBGCP3, B4GALT6, CAPZA1, IRGQ, LYSET, SST, SYNDIG1, PPP3CB, MTCH2, EGR4, FLAD1, TBCE, RRM1, SEPHS2, NREP, PANX1, ACSL4, ATP5F1B, HARS1, PLEKHB2, DDX41, MRPL15, FOCAD, ACOT7, METTL13, ATG7, SCG3, ARL4D, EBP, VSNL1, PIH1D1, COCH, RAB4A, RSL24D1, ERP29, NDUFB6, LANCL1, MAP3K13, ELOVL4, ZSCAN31, TIMM10, ACTR3B, OGFOD1, B4GALNT1, TUBA3E, CREBL2, EXOG, TAC3, APOO, TMEM208, RPS20, RAB27B, TRPC4AP, ANAPC10, GLMN, KCNJ6, PAM, RUSC1, FBXO3, CTPS1, STK25, SLC25A3, RANGAP1, CCT4, MOAP1, ZNF33B, PAK3, PSMD12, CUTA, NEDD8, WDR46, EGR1, ATP6AP2, PHF14, BPHL, AAGAB, RWDD2A, MOSPD1, UBXN8, COPA, AVL9, LRP12, SLC39A7, SOD1, PNKP, SMAP1, RAB7A, TAC1, GNB1, RNMT, IGSF3, IARS2, WDR12, IDH3G, LETMD1, POLR3K, TTC39A, DGUOK, DCTD, RAB3GAP1, GRIN1, GAD1, MFF, RNF187, ME2, TSPAN13, CACNA2D1, CLCN4, SGSH, RAN, INPP4A, CAMK1G, DCTPP1, ANAPC13, LYRM2, SIDT1, SCFD1, PCP4, SYT5, ENO2, MOB4, STRAP, TRMT11, UROD, NDUFB3, STOML2, SERGEF, SNRNP25, PRSS16, STX18, TMEM126B, CDK5R2, GCAT, ATP6V1H, TXNDC9, FEN1, PGRMC1, NR4A3, KIFBP, KIAA0319, CGREF1, TIMM17A, VDAC1, PDLIM7, DLAT, TUBA1C, VRK1, DIABLO, RAD51C, SMARCA1, NDUFA3, LIMK1, DLG3, ZMYM4, PEMT, FHOD3, ST8SIA3, H2AZ1, PYCR3, RNASEH2B, DNAJC12, CYB561, RET, NUDT11, LAGE3, PNMA2, TEX30, CKAP2, PSMB2, ATP6V1C1, PARL, PRPF19, RTN2, EMC9, ZNRD2, EXTL2, NDUFB2, ARHGEF11, CELF2, NNT, SEC23A, ISCA1, FZR1, UCHL1, AKR1A1, CDC123, PTDSS1, MRS2, MRPL2, NHP2, EDC3, PREPL, RTCA, MEAF6, FASTKD3, OPA1, NDUFV1, TIMM23B, MAD2L1, NDFIP1, SMYD3, SEC22B, EAPP, COMMD10, MLH1, DCTN6, OXA1L, DHRS7B, QPCT, TUBB, TM9SF2, BECN1, UBE2K, GLOD4, POP4, MPI, COX11, SYT1, SDHA, TBL1XR1, CDKN3, CYP26A1, SCN8A, TUBGCP5, MAK16, GOT1, MRPL13, TUBA1B, CISD1, HACD3, ACSL3, THNSL1, MYL5, NAPA, PEX1, MLH3, NAPG, UBE2D1, UBFD1, NIT2, TMEM70, HIVEP1, EPHX2, CPD, UBE3B, GMFB, ATP1A3, MAPK9, GGCT, STYK1, PSMB7, FAM234B, ANKRD26, CCT5, KIF3C, RGS7, TRAPPC12, TLK1, MAPRE3, PSAP, CDC40, SLC25A5, ANKRD17, BRD3OS, GABRA4, YKT6, TUSC2, POLR3B, CYFIP2, GEMIN6, FGF12, PFN2, NDUFS2, RAP1GDS1, HGSNAT, STMN2, BRD9, CAPNS1, KIAA1549L, FHIT, RND1, MCTS1, USPL1, ELOVL6, EFR3A, SPRYD7, FGF13, SUPT4H1, TRPM2, TPP2, GUF1, STAM, ITFG1, PDK3, PPP1R11, CMKLR2, SPCS3, NUS1, TUBB2A, LRRC47, AACS, SAE1, CCNH, ADK, DEPDC5, BABAM1, ZMPSTE24, GPATCH2, UXS1, FBXW2, REEP2, TUBA4A, SLC25A11, PNOC, RAB3A, RAB35, UBE2V2, DGKB, BRF2, RAB11FIP5, CABYR, TNFSF10, MTUS2, PLAAT1, GAPDH, TEX10, COX6C, EPS15, ARG2, COX8A, VLDLR, MSH2, MZT2A, CDC27, RTN1, SUMO3, DPP3, GCLM, KATNB1, UQCRQ, TUBB4B, YTHDF2, PSMD7, GET1, YIPF5, APLP2, LCMT1, HBQ1, VBP1, ARHGAP26, NRIP3, POLDIP2, CDH8, UNC13A, SMPD3, SLC33A1, PPP4R4, FJX1, BZW1, OSBP, STXBP5L, STAT1, IMMT, PPP2R1A, MRPS30, ZWILCH, UTP25, GABRB3, RABL3, SRPK2, GSTA4, TCEAL4, VAMP1, BZW2, TTLL1, TRIP12, MARK1, ARFGAP2, TMEM41B, COX7A2, ARF3, ADAM23, TSN, ICMT, LYRM4, MKRN1, MRPL46, ASMTL, NDUFC2-KCTD14, NIF3L1, METTL22, B3GALNT1, PIK3R4, DOP1A, PLCB4, STEAP1, DBP, CAPZA2, CIAPIN1, INCENP, SYNGR3, APEH, BBS7, TMEM209, LRRC49, PSMD11, SPOCK3, PAFAH1B1, HMGCR, CKMT1B, MLF1, NDUFA8, PBX1, GNB5, EIF5A2, RABGGTB, PCCB, ARHGDIG, ABITRAM, AP2B1, TM2D1, RACGAP1, UTP11, ABCF3, INA, TIMCC, BNIP3, BRCC3, KIF11, SPIN2B, NDC1, ARL3, ANXA6, PARP2, ARF5, NOL4, OAT, EEF1E1, DNM1L, GOT2, GPKOW, YEATS4, HCCS, PCSK1, DNAJC6, PSMD6, ACP1, OLFM1, CD200, ZDHHC13, AK5, BFSP1, POLR2C, GLCE, MYO5A, BAG2, TSPYL1, RALB, HSPA4L, LANCL2, ABCF1, NCDN, FAM110B, POPDC3, PCYOX1L, ATP6V1G1, RPP40, RGS4, CUL4B, DNAJA1, ANOS1, PAK1, PCLO, PSMA5, RTF1, AP2S1, EIF2S1, C1QBP, FIBP, ELAC2, MAP2K4, TARS1, USP46, TRMT61B, RPAP3, UCHL5, POLR2K, MRTO4, RWDD2B, SPINT2, MRPL11, PEX3, NUDT21, GSPT2, AIFM1, RPGRIP1L, CLCN3, BCL2L13, SLC38A6, PRAF2, CDC37L1, SEH1L, RFK, PPP1CA, COPS7A, TBPL1, MRPL4, MTMR2, PSMD4, ATP6V1A, RRAGA, POLR3C, DCAF6, USP9Y, PIGB, MRPS18A, DDX51, CTNNA2, AGK, TOMM22, ELAVL4, TYW2, IARS1, PFDN4, NECAB3, ZW10, FASTKD5, LDHA, SEC61A2, PSMD2, MTCL1, ARMC8, SLC4A8, MTO1, ATF2, MTMR1, DENR, PPIP5K2, HTRA2, TOMM70, NETO2, EAF2, SPATS2, ASIC2, NR4A2, SMYD2, PSMD1, COPS4, ZKSCAN5, ZFAND1, NME2, MYL6B, OAZ1, WBP11, WARS2, PJA2, CDK5, ABCE1, CYC1, SENP6, PSMA7, HK1, AGAP2, UBE2A, SRSF9, DPM1, ATP6V1B2, INTS13, ZDHHC4, INSIG2, PHB2, ITPA, DUSP4, SRPRB, MAGOH, TIMM10B, BLVRA, RRAGB, SPTBN2, PRPS1, PSME3, PDGFD, AGA, CMPK1, HLCS, GLRX2, EIF3CL, RPRD1A, NSA2, CELF1, DCLK1, PSMA2, AARSD1, HABP4, SUMO1, HSPA9, PRDX3, NF1, ASS1, SRD5A3, COX5A, RCN2, PPA2, PTP4A1, RAB15, PTPRF, MTX2, ZNF318, PSMG1, AMPH, NCALD, PMPCA, DIMT1, NDRG3, EFNB3, TSPYL4, TIMM23, HEATR3, TUBGCP4, SCN11A, GRIA4, GTF2H5, MED21, TMEM97, BRAF, PTPN4, SEC23IP, TFB2M, SPCS1, CUL2, DBNDD1, MRPL58, RBX1, PPIH, ACTR6, TM9SF3, SLC25A46, PMS2, RPS6KA3, LRRC20, TSPAN3, DDI2, NUBPL, GLO1, SRSF2, CHCHD3, ATP6V0E2, ALDH1A3, DNAJB6, GLS, XPA, FBXO21, DGKI, METAP1, RARS1, DRG1, TRAPPC2, MSL1, COX7A2L, TTC1, COPS5, THAP4, NDUFB11, GSTO1, AIMP2, GLS2, MDH2, LRRC2, P4HTM, TM7SF2, YIPF1, SSX2IP, LYRM1, RAC1, RANBP6, TERF2, PSMD8, POMP, MREG, TPBG, STAU2, DNM1, ATP8A2, PSMA3, PLPBP, ASH2L, EIF2B2, ME3, GYG1, SIAH2, NIPSNAP1, SYBU, AGTPBP1, NCBP1, EXOC2, ARMCX5, GPI, ZMAT4, COPS2, TBC1D19, COXFA4, SCG2, TTC9, MRPS22, MAGEF1, MIA3, PARN, UROS, SNCG, TBC1D30, TNFRSF21, SLC25A17, DUSP14, USP11, MED28, GMDS, PSD3, LARP6, MRPL35, ARFGEF2, MCAT, CARF, LAMTOR5, AP3M2, SKIC8, FH, ANKH, RBFOX2, TUSC3, FAIM, MAGED1, TRAPPC3, PITRM1, NAA50, PPCS, PRMT5, SLC25A14, BABAM2, EGFL6, TIMM8B, PNMA8A, GPR85, G3BP2, FAM216A, IMPACT, SNX17, SPATS2L, SRSF3, ZWINT, TBC1D9, CCDC91, MLLT11, KIF2A, ZNF45, CLGN, RBM12, PSMC3, MRPL48, TSNAX, VAMP4, OSBPL3, VAMP7, MTMR6, LY6H, ERO1A, PHTF1, BCKDK, NECTIN3, PDSS2, MET, PPP2R5D, GFPT1, COPS3, TRIM36, GLB1, CDC50A, ATP5F1A, PSMD10, NDUFAF1, BEAN1, TRAF3, UCK2, PIGH, DUSP3, MAD2L1BP, ACADSB, NDUFA1, CCNB1, GHITM, MRPL23, WASHC5, LRRC40, SLC30A9, HPRT1, ARIH1, CHMP1B, PFKM, GAP43, STMN3, NEFH, DCUN1D4, GABBR2, DHRS11, DDA1, ZNF492, AP1S1, ALG13, DLD, PTPRN2, UTP18, SRRD, B4GALT7, PSMB5, AZIN1, MAPK8IP2, DKK3, GABRA5, PRKACB, CX3CL1, FLOT1, SMC2, POLE3, UBE2N, IL13RA2, GGH, GNAS, NDUFA7, RAB36, INPP4B, FHL2, NSG1, NAP1L2, GTF2H1, UAP1, MED6, METAP2, ACSL6, VAMP2, CUEDC2, ORC4, PSMD13, CCT8, MRPS33, ACOT8, ACTG1, MCF2, DDX10, SCG5, PSMD5, ERI3, TTC19, TCEAL1, ODF2, MAGED2, AASDHPPT, UEVLD, DEDD, PPID, ATP5MF, NSG2, RBM3, KPNA1, STAR, NDUFA6, CFL1, NCKAP1, PCNX2, OGDHL, HSBP1, GLRX3, SKIC3, UQCRC1, PEX11B, CLIP3, TMEM135, NSF, MAGI1, NDUFA9, EPCAM, CYP2E1, RABL2B, CLASP2, FECH, GOSR2, AMIGO2, FARS2, NOL7, CARS1, ENOPH1, ARPC5L, GRIA3, NDUFAB1, SLBP, TOX3, DDX25, FKBP11, DPY19L1, CALY, ESYT1, AGBL5, NDUFAF5, GOLPH3L, PDCD6, JPT1, QPCTL, DCAF17, MKKS, CCT2, GPHRB, PIP4K2B, MED4, MCHR1, ZC4H2, USP13, BYSL, BCAS4, SLC25A32, DET1, PENK, DZIP3, SNRNP27, NQO2, RASA1, COG5, TWIST1, P2RX5, DCTN3, DUSP12, TPGS2, RIMBP2, ACAT2, OCRL, SEC31A, SNX10, DYNC1LI1, TESC, CSNK1G3, CCSER2, MRPS15, FOXK2, PDXK, ME1, NMU, TUBB3, UQCRC2, HSPA13, RCHY1, THTPA, PAK6, RAB1A, JMJD4, ATP6V0B, NMD3, IDH2, GALNT11, CLTC, GLRB, BPNT2, NEFM, ADSS2, ENTPD4, SNX4, TDRKH, USP14, PIK3R3, UBE2M, CACNB3, RPP14, ATP2C1, PIN1, ARF4, SAR1A, SEPHS1, GDAP1, SLC35G2, DYNC1H1, PDCD2, MRPL42, MRPS28, ENC1, MAP2, LBX2, DOK5, ENTPD3, GNAI1, ELP3, IMP3, COG8, FBXO28, GSS, CCDC22, ATP5MC1, NDUFB5, NUDCD3, ATP2B2, MSH3, UBA5, CCDC51, ORC5, MINDY3, SCRN3, HRAS, ARL4C, SULT4A1, ACYP2, CAPRIN1, DDAH1, MAN1C1, AGMAT, PDHX, SCLY, HLTF, ARPP19, PDZD8, PVR, TMEM14A, PEDS1-UBE2V1, PSMB1, GAPVD1, SNAPC5, PPP1R2B, AMIGO3, KIF3A, LZTFL1, NECAP1, TCP11L1, ACP2, DHX15, CERS6, TCP1, TMED3, GDI2, TASP1, MAPK1, SMARCA4, ZEB1, EIF2B3, PDCD10, PWP1, VDAC3, RPS6KC1, PTS, DYNLRB1, SYNCRIP, NANS, TBP, PSEN2, UBE2L5, HNRNPA0, PPL, VWA8, CCDC6, RABIF, CNPY2, IFT81, GAS2, CADPS2
Column: pgen.1004173.s004.xls-2_CNS_down__1_CANCER_up-1509_genes

Genes (1111): DENND5A, CLK4, KCNMA1, SKI, MT1X, FAM107A, BACH2, ARHGAP44, GNG12, TMEM80, RORA, RAB3IL1, B3GNT3, GNRH1, CILP, NFASC, BATF3, SNRNP35, PPIG, PURA, NCAM1, TOR4A, MYO1F, C1QB, CXCL1, RASL12, PRELP, HIGD1B, ADH1B, OMD, GDPD3, SLC66A2, CSF1R, KIRREL1, TLE4, PIP4K2A, PZP, ZNF274, LTA, NPC1, FOSL2, NRG2, LRCH4, PREX2, BTK, SP100, CASP7, TAL1, THBD, KLF4, TACR1, CRISPLD2, PRPH, FGA, DGKG, FAT4, IL4R, ENTREP1, APLP1, NXPE3, HNRNPH3, TENT5A, FBXL7, CYTL1, ADD3, RABGAP1, MYBPH, PRF1, ELF1, STAC, GAB2, UNC5B, LIMA1, SPTBN1, AQP1, NXN, USP33, CEBPD, CLEC2B, ATP1A2, ETS1, MITF, ZSWIM8, CLIC5, LGALS3, WDTC1, CLIP2, PIGR, DENND2B, CCL5, ARHGEF1, ACADS, ICAM2, LCAT, KIFC3, CDC14A, ITIH5, MMRN1, CCDC69, PIK3R5, ANXA13, NYNRIN, EPS8, S100A12, FGF2, MYO1C, PXDC1, HPR, CFLAR, SYF2, OTUD7B, CA1, ARID5A, SMAD6, HSD17B14, TINAGL1, MOBP, P2RY6, CLDN18, FAM193B, N4BP2L2, EMCN, KCNN3, FXYD5, ABHD6, CALCOCO2, MUC6, THRB, CAV2, PLA2G2A, CCL14, CPED1, SPN, ARHGEF2, HTR1F, RAP1A, IL16, CAT, CTDSP2, MANBA, ID3, PHACTR4, ANKRD1, APBB1IP, KDM4C, RGP1, IL11RA, CALHM2, TSPAN4, STX2, PRKG1, HLA-C, CASP9, ITGA7, RBM38, SEMA3G, RGCC, FLNC, FLNA, NR2F1, UBE2I, ITSN2, ARHGAP45, PTCH1, TAGLN, SLC4A4, CTDSP1, OASL, LAMA5, MYH11, THSD4, KBTBD11, TMEM164, MAN2B1, TMEM47, LMOD1, ITGA5, ACTA2, MECOM, NT5C2, EIF3F, MINK1, LCP1, PIEZO2, ACOX2, VEGFD, CST3, FER, TRIM38, GSTM2, OSGIN1, MCC, CA2, HLA-E, RPS6KA1, NUPR1, ADIPOR2, PPP2R5C, MXI1, PDE5A, RYR3, NFATC4, TRAK2, PRKD3, MCF2L, PGPEP1, HEY2, RAMP2, MRC2, ACTN4, CLEC1A, LILRB1, TEX14, CHST11, SLC30A4, NCOA1, NBPF12, GBP2, MXD4, MAN2C1, RASSF1, GRK5, GPR4, PHF1, CD4, BHLHE41, IL2RB, KIR3DL3, PTTG1IP, EHBP1L1, FTH1, EVI2B, HYAL2, CXCR1, MS4A6A, HSPB1, ABCB1, TLR5, UBN1, MID1, CD180, PAIP2B, NAALADL1, SLC13A4, GNG11, DUSP9, TFPI, ANO2, CYBRD1, ADGRE1, TRAF3IP3, BNIP2, TNS3, CSNK2A2, CDC42BPA, CPQ, TLR2, PNRC1, CEACAM21, ID4, ECM2, SEC14L1, ROM1, UBA7, STON1, CEBPB, PLCE1, GIMAP5, ZNF264, NOVA2, KLF9, LAT2, PDK4, GJA1, RHBG, ADGB, NEDD9, SERTAD2, KCNJ2, SSTR3, MAP3K8, ICAM4, SPATA1, TTYH1, PDE4C, CSPP1, KLHL2, PADI2, EXPH5, BRWD1, PLIN2, EMID1, STAB1, TTC28, QKI, HNF1B, RND2, SPON1, DAPK2, RETN, VASP, S100A4, OLFML2A, VCAM1, PGR, FOXF2, LITAF, RIN2, LPP, MICA, ROBO3, CRYBG2, USP36, KLRD1, MAGI2, CLK1, TRIM52, CYTH1, BCAR3, GRAMD1C, NR1H2, CSPG4, NEIL1, VIM, ITPKC, TLE2, PIK3CG, ALDH9A1, KANSL1L, EPHX1, TFEB, CDH22, VWF, PCSK5, TIE1, LY75, LHB, ABCA6, ERCC5, PLCD1, RELN, PRKCA, LYL1, WBP1L, SLC38A3, NID1, IL22RA1, SOX10, SLC9B2, ALOX15, GNA11, HEG1, FGFR2, PLAAT3, GSDMD, UCP3, IQGAP2, FBXW4, TRIM22, NEK1, FAM53B, PRDM12, CHI3L2, CCL2, FLRT3, HLA-DMB, DDAH2, TMT1A, ADAMTSL4, CEACAM8, ZFYVE26, ENTPD1, PSTPIP1, DHRS4, MLC1, COL4A6, DOK1, TCN2, MYL9, KCNJ16, CRYBG3, TCF7L1, ALOX15B, SEMA3B, CAMLG, NFATC1, FMOD, ATXN7, MT1H, CREBBP, VNN2, CSF1, KIF1C, MAF, AMT, A2M, MIA2, COL4A4, PLEK, ESR1, EHD2, MYBL1, KCNJ8, SLC6A16, ZDHHC14, TMBIM1, PFKFB3, TEAD4, HLA-B, SGK1, ITGA8, BMX, CRYAB, RAB31, TAX1BP3, IST1, BCL3, NHEJ1, KAT6B, FRAS1, ITGA1, MTF1, FLT1, CD101, VAT1, GJA4, FOXN3, FGR, ADAP2, PLA2G10, LPAR1, VEGFC, MT1M, RAB40B, TRIP10, CPT1A, ARRB1, CTRL, PALLD, CLDN11, HMOX1, RPA4, PIM1, CCND3, SYNM, SPSB3, MTMR11, RGPD5, GFRA1, SLC6A12, TAF1C, YBX3, TNFRSF10D, INPP5B, MRAS, DST, DPF3, STAT5A, CYP4B1, SCARF1, ZNF257, SLC2A5, GADD45B, RARRES2, RIN3, SLCO3A1, PLCL1, IL2RG, CCR1, ADAMTS1, ABCA1, HSPB6, PDE4DIP, SOX5, APOL3, MCOLN3, ACACB, RNF122, MSX1, ALAS2, ZNF423, SERPINA5, CRIM1, CASQ2, IL15, CAV1, IL10RB, SNAP23, KAT2B, TUBB2B, FERMT2, COL5A3, IL10RA, CCL21, SHC1, EPB41L4A, NTRK2, SP110, LAMA2, CD37, ZBTB16, PIK3CD, MSN, GAS1, SELENOP, SON, RGS16, SLC7A7, TSC22D3, IL6R, ARHGEF10L, TGFBR3, CASP1, CYTH4, BIN2, PHEX, STOM, CD14, RRAD, ABCC3, EMP1, HIF3A, STEAP4, HSD3B2, COL21A1, THRA, KIR3DL1, PRRG4, PTPRZ1, MTUS1, TASOR, KIR2DS4, CLN8, LIMK2, EPAS1, SERPING1, KTN1, ADGRA2, PHF11, MINDY1, LILRA5, PARP12, CPVL, GYS2, DUSP7, CCL16, SORBS3, ABLIM1, KLHL29, KIF13B, ECHDC2, SLC6A13, CYP1A2, MT1E, ARHGAP5, TBXA2R, PNISR, PITPNM3, CDA, HLA-F, DCN, CLDN5, PRG4, ELAVL3, ANG, MSR1, DENND1C, REV3L, FGFR3, SLC31A2, HLA-A, KLKB1, NCOR1, H4C9, LDLRAP1, LIMS2, SALL1, FCGRT, WWTR1, CRTAC1, MCAM, BCL2, RPS6KA5, HGF, GFPT2, FZD1, USP53, ELK3, APOBEC3C, SCAMP2, FRYL, ANGPTL7, TMEM140, TPST2, RXRA, RAPGEF3, PRKD2, PLXND1, MIER2, PAMR1, DNAJC1, UBE2D3, CDKN1A, TCF7L2, TMEM176B, CDH5, PDE8A, SAMD9, SSPN, PER1, ALPK1, DOT1L, NDRG2, HYI, MYOM1, CPM, CSRP1, P2RX7, P2RY14, LPIN2, GAK, ADM, DDR2, SLC14A1, NGFR, PCK1, PHF3, SLC35D2, MAPK3, IL33R, DNALI1, MAP7D3, EIF4EBP2, S100A6, CD160, PMP2, DDB2, KLHL21, RREB1, CD163, ADGRL4, GPR183, GPM6B, RASSF2, EFS, CD52, VEZF1, DCHS1, COL4A3, SOWAHC, CD163L1, PNMT, FBLN1, NOP53, NECAP2, MARCHF3, PTH1R, NAIP, SECISBP2L, IRAK3, CHRNA3, MAPK7, TBC1D2, MAP3K3, C7, DYRK4, SECISBP2, HLA-G, CD22, ZHX3, GSN, STARD8, CTSS, OSBPL11, TECPR2, ARHGEF40, PAPPA2, FABP2, HIVEP3, SFPQ, GNG5, NFE2, LCK, ZEB2, CLCA4, RHOQ, AKAP10, N4BP1, SMTN, RBPMS, PDGFRB, SELL, AKR1C3, ZAP70, NEDD4, LDB3, FGFR1, NEK7, GBP1, FOXO4, MT1HL1, SEMA6A, DYNC1LI2, KDSR, NACC2, LTBP1, NFKB1, GNB3, RAMP3, CASP4, PHLDB1, KANK2, FRMD4B, STK11, OSBPL1A, GEM, PDCD1LG2, STATH, SLCO2B1, VPS13D, ZNF665, TAS2R1, DLC1, VPS13C, SASH1, CEP350, PRODH, PTN, FOXF1, C6, ETV3, KRCC1, SELENBP1, PLA2G3, PCTP, FCGBP, NXPH3, ARHGEF18, MAOB, MYD88, TMED5, S1PR1, VPS37B, HAS2, P3H2, PLP1, LMCD1, PECR, AFF1, SELPLG, STARD13, MAPK11, IL18BP, SMAD4, COBL, APOBEC3G, POU2F2, ELF4, PIP, AOAH, MVB12B, ZFHX2, TSSC4, KCNMB4, IL1R1, CIC, KCNJ5, MAML1, FZD8, HECA, SIRPA, PPBP, HOXA2, CD300A, MT1G, EPOR, PLSCR4, SRP19, ATP1B2, ZCCHC14, RHOG, DUSP1, SPATA2L, UIMC1, MT1F, PITPNB, EIF3K, TRAF3IP2, COL4A5, CREB5, C1QA, TNFSF14, NUDT9, PLCG2, IL33, TPSAB1, IL3RA, MKNK2, BAG3, GATA3, DRAM1, AAK1, RAB27A, MGAM, HLX, RGS9, MYO15B, DNAJB2, TNS1, SGCA, CD84, LIFR, RRAS, CASZ1, BRPF1, BMP4, CTNNAL1, HSPA2, MCL1, RNPEPL1, NFKBIA, ST3GAL1, EPHA2, FAM171A1, IRF2, PCDH9, SCARA3, UBTD1, CYP3A5, ACSF2, FXYD3, GDNF, SLC44A1, EFHD1, DOK2, HSPA1L, CLIC2, IGSF1, IL15RA, SOX17, DAAM2, MRPL34, WASF2, DHRS3, EMP3, NR2F2, FSTL3, SUN2, HSPB2, ABI3BP, PLVAP, LHFPL2, PDLIM1, HK3, WNT2, RUNX3, DNAJA1, CYTIP, DOK3, SPAG9, ZCCHC24, DGKD, DMBT1, CEACAM1, FMO5, SMC1A, ACP5, ZBTB20, BIN3, ACADVL, P2RX1, CYP27A1, SLC5A7, PARD3, PTPRH, SLC47A1, HIC2, SYNE3, ITGA10, CDC42EP3, PDGFA, NIBAN1, S100A8, GZMB, MXRA8, PALM, ARAP1, DOCK5, EHBP1, FRAT1, DEFB1, PRDM16, HAPLN2, TMEM43, CAPN2, SMG6, PLPP3, TNS2, RBL2, SIDT2, PLEKHO2, CYB5R3, GSTK1, LONRF3, KCNJ15, MEIS2, ABCB9, PRDX6, CYP3A7, TNFRSF1A, BANK1, CIDEB, IL17RA, ACBD4, SHB, ACVRL1, NFIL3, ANGPT1, ABCC6, GYPC, ADRB2, LRRC32, PGAM2, PSD, ADRB1, ANXA2, GAL3ST4, TBC1D1, SULT1B1, MFNG, PRMT2, GREM1, NEO1, CD3D, AHNAK, MEPE, ARHGEF15, LRIG1, ST3GAL4, UPB1, TMEM94, CALML4, JADE1, PPP1R3C, S100A9, CFH, DUSP8, MAP3K14, ZNF32, ANK3, COLEC12, SMAD7, NES, VSIG4, RASGRP3, MLXIP, SPTAN1, STAG3, ST6GALNAC2, TNFRSF14, CD33, TEX15, CP, GPT, PTPRC, TUBB6, KANK3, PARVA, TNFRSF1B, C3AR1, SLCO4A1, FOLR3, MAL, ACSM5, TESK2, ZFP36, TPCN1, HEPH, LAMB2, PLSCR1, NAA60, FLI1, KLRC4-KLRK1, ARB2A, SRGN, CDKN1C, FMO2, AOC3, TNFRSF25, ZNF34, SMC5, ASAP3, ADGRF5, MYLK, VSIG10, SOX13, SNX6, PLAAT4, MARCHF8, CRYL1, ROBO4, IFITM3, TXNIP, FNBP1, MT2A, PLA2G1B, TNP1, KLRB1, LTBP2, SLCO2A1, RRAGC, CDH19, ITK, EFEMP2, TOB2, XAF1, ISL1, SFTPB, MYOT, GNAQ, GIMAP6, SGF29, TCAP, CARD8, ZNF516, SLC43A3, CASP10, BTNL8, SULT1A4, GRN, G0S2, RBM26, PPM1D, NRIP2, ITGAL, IGFBP4, TSPAN14, GNAI2, MAOA, ACKR3, AIM2, SLC22A5, LMO2, LYVE1, ISG20, MAN1A1, LRRFIP2, DDX24, JMJD6, KDR, RASSF4, SEPTIN8, CSF3R, LRCH3, PCSK7, FOXO1, TGFB1I1, USP12, CD302, BEST1, CTSH, THEMIS2, SLC29A3, PRKAB2, RGS19, NT5C, PMP22, CD96, PIK3C2B, SYNGR1, ABCA8, ACSS3, NME8, PAPSS2, CD226, PDZD2, MKNK1, SLA, DNM2, CSRP2, CD40, SETD3, PAQR5, B4GALT1, PLN, CPEB3, CTDSPL, ADCY6, CAVIN2, AXL, CFHR1, XPNPEP2, INPP5D, TBX6, MGAT1, LAPTM4A, MTMR10, MED13L, WSCD1, GPRIN2, TOMM7, SLC25A20, RFX2, HERC5, AQP4, KIAA0040, S100A10, MYOC, C1QL1, CLU, GIMAP4
Column: pgen.1004173.s004.xls-1_CNS_up__2_CANCER_down-1169_genes

Paper: PMC3930576 (part 8 of 9)
